Paper: PMC5731833
Source: Rummagene, which extracts columns of genes from supplementary tables. Genes are given as human symbols even where the study used another organism, and not in the table's order.

Column: v1.xml-Table_1-Chemokine
Genes (9): CCL18, CCL2, CCL25, CCL3, CCL5, CXCL12, CXCL14, CXCL17, CXCL8
